Gene lists read by software from the paper's tables and supplementary files (Rummagene). Names were converted to human gene symbols, whatever the organism studied; row order is not kept.

Genes (19): RPS5, RPS26, RPS25, RPS16, RPS15, RPS23, PSMD1, RPS19, RPS29, RPS27, HTR1E, RPS18, RPS24, RPS17, RPS28, RPS13, RPS21, FAU, RPS20
Column: 248_2025_Article_2503.nxml-Table_1-Locations; 248_2025_Article_2503.nxml-Table_2-Site_No

Genes (12): FAU, RPS5, RPS19, RPS21, RPS26, PSMD1, RPS20, RPS18, RPS23, RPS17, RPS28, RPS24
Column: 248_2025_Article_2503.nxml-Table_6-Site_No; 248_2025_Article_2503.nxml-Table_7-Site_No

Paper: PMC11882703
